Paper: PMC12075302
Gene lists read by software from the paper's tables and supplementary files (Rummagene). Names were converted to human gene symbols, whatever the organism studied; row order is not kept.

Column: fgene-16-1435416.nxml-TABLE_1-Genes
Genes (13): CYP2A6, CYP2B6, CYP2D6, CYP2E1, CYP4F2, G6PD, GSTM1, GSTP1, SLC22A2, SULT1A1, UGT1A4, UGT2B15, UGT2B17
